Source: Rummagene, which extracts columns of genes from supplementary tables. Genes are given as human symbols even where the study used another organism, and not in the table's order.

Genes (18): ABCA9, ARC, DRC11L, ELAPOR1, FNDC11, FNDC7, HMOX1, HSPA6, LPAR6, MMP10, MUC5AC, NRCAM, PCDHA3, RADIL, RYR1, SACK1C, SLC5A10, SOWAHD
Column: v1.xml-Table_2-Gene_Name; v1.xml-Table_2-Ensembl_ID

Paper: PMC13515240
